Source: Rummagene, which extracts columns of genes from supplementary tables. Genes are given as human symbols even where the study used another organism, and not in the table's order.

Genes (878): ACAT1 ACP1 ACTB ACTG1 ADGRE3 ADH5 ADI1 ADIPOR1 AGER AGPAT2 AGR2 AGR3 AIMP1 AK6 ALDH2 ALDOA ANAPC13 ANAPC16 ANP32B AP2M1 AP2S1 APLP2 APOC1 APOE APOO APRT AQP3 ARF1 ARF6 ARL10 ARL2 ARLN ARMC9 ARPC2 ARPC5 ARPC5L ASAH1 ATF4 ATG10 ATOX1 ATP5F1A ATP5F1B ATP5F1C ATP5F1D ATP5F1E ATP5IF1 ATP5MC1 ATP5MC2 ATP5MC3 ATP5ME ATP5MG ATP5MJ ATP5MK ATP5PB ATP5PD ATP5PF ATP6V0B ATP6V0D1 ATP6V0E1 ATP6V1F ATP6V1G1 ATRAID AURKAIP1 B2M B3GNT7 BANF1 BCAM BCAP31 BCAS4 BEX2 BEX3 BLVRB BNIP3 BOLA3 BRI3 BRK1 BSG BTF3 BTG2 C12orf57 C14orf119 C16orf89 C19orf53 C1R C1orf122 C2 C3 C4B C4BPA CALM1 CANX CAPNS1 CAV1 CBR1 CBX3 CCDC59 CCT6A CCT8 CD151 CD164 CD52 CD59 CD63 CD74 CD81 CD9 CDK2AP2 CEACAM6 CEBPB CEBPD CEP128 CFL1 CHCHD1 CHCHD10 CHCHD2 CHCHD3 CHI3L2 CHLSN CHMP2A CHURC1 CIAO2B CIB1 CIRBP CISD1 CISD3 CISH CITED2 CKAP4 CKB CKS2 CLDN18 CLIC3 CLTB CLVS1 CNDP2 CNIH4 COA3 COMMD6 COPE COPS9 COPZ1 CORIN COX14 COX17 COX4I1 COX5A COX5B COX6A1 COX6B1 COX6C COX7A2 COX7A2L COX7B COX7C COX8A COXFA4 CPB2 CRB3 CSNK2B CST3 CSTB CTSH CTSZ CUTA CXCL17 CXCL2 CYB5A CYB5R3 CYBA CYC1 CYCS CYP51A1 DAD1 DAZAP2 DBI DBT DCTN3 DCXR DDAH2 DDRGK1 DDX24 DGCR6L DGKI DHCR24 DHCR7 DMAC1 DMKN DNAJB1 DNAJB9 DNAJC15 DNPH1 DNTTIP1 DPM2 DPM3 DPP7 DPY30 DRAP1 DSTN DTWD2 DUSP1 DUSP23 DUT DYNLL1 DYNLRB1 DYNLT1 EBP EBPL ECH1 ECHS1 EDF1 EEF1A1 EEF1B2 EEF2 EFNA1 EGR1 EI24 EID1 EIF1 EIF1B EIF2S2 EIF3C EIF3D EIF3E EIF3F EIF3G EIF3I EIF3K EIF4A2 EIF4EBP1 EIF4G2 EIF5A ELOB ELOC ELOF1 EMC4 EMC7 ENO1 ENY2 EPB42 EPCAM EPHX1 ERG28 ERGIC3 ERH ERLEC1 ERP29 ESAM ESD ETFB F3 FABP5 FADS1 FAM174A FASN FAU FBL FDFT1 FGGY FIS1 FKBP8 FLNA FLRT3 FOLR1 FOS FTL GABARAP GABARAPL2 GADD45GIP1 GFUS GGCT GHITM GJA1 GKN2 GLRX5 GLUL GNB2 GNG5 GPX4 GRINA GRN GSTA4 GSTK1 GSTO1 GSTP1 GTF2A2 GTF2H5 GTF3C6 GUK1 HAX1 HDGF HHIP HINT1 HLA-A HLA-B HLA-C HLA-DPA1 HLA-DPB1 HLA-DRA HLA-DRB1 HLA-E HMGA1 HMGB1 HMGB2 HMGB3 HMGN1 HMGN2 HMGN3 HNRNPA0 HNRNPA1L3 HNRNPA2B1 HNRNPA3 HNRNPDL HNRNPK HOPX HP HSBP1 HSBP1L1 HSD17B10 HSD17B6 HSP90AA1 HSP90AB1 HSP90B1 HSPA1B HSPA5 HSPA8 HSPD1 HSPE1 ID1 IDI1 IER5 IFI27 IFI6 IFITM2 IFITM3 IFT57 IGFBP4 IK IL6ST IMPDH2 INSIG1 IRF2BP2 IRX3 ISCU ITM2B JPT1 JTB JUN JUNB JUND KDELR1 KGD4 KIF1C KRT10 KRT18 KRT7 KRT8 KRTCAP3 LAMP1 LAMP3 LAMTOR1 LAMTOR2 LAMTOR4 LAMTOR5 LAPTM4A LDHA LGALS3 LGALS3BP LGMN LMAN2 LOC102724594 LPCAT1 LRPAP1 LSM2 LSM3 LSM4 LSM5 LSM7 LSM8 LY6E MAF1 MAGOH MALL MANF MAP1LC3B MDH2 MDN1 METTL26 MFSD2A MGST1 MGST2 MGST3 MID1IP1 MIEN1 MLF2 MMAB MMP28 MPST MRFAP1 MRPL14 MRPL20 MRPL21 MRPL22 MRPL23 MRPL27 MRPL32 MRPL33 MRPL47 MRPL51 MRPL52 MRPL54 MRPL57 MRPS15 MRPS18B MRPS21 MRPS26 MRPS33 MRPS34 MSLN MSMO1 MT1E MT1X MT2A MVP MYC MYDGF MYL12A MYL12B MYL6 NAA38 NACA NAP1L1 NAPSA NAXE NDUFA1 NDUFA12 NDUFA13 NDUFA2 NDUFA3 NDUFA5 NDUFA6 NDUFAB1 NDUFAF3 NDUFB1 NDUFB10 NDUFB11 NDUFB2 NDUFB3 NDUFB4 NDUFB6 NDUFB7 NDUFB9 NDUFC1 NDUFS2 NDUFS3 NDUFS5 NDUFS6 NDUFS8 NDUFV1 NDUFV2 NENF NFKBIA NINJ1 NME1 NME3 NNMT NONO NOP10 NOP53 NPC2 NPM1 NSA2 NUCB2 NUCKS1 NUCLEOLIN NUDC NUDT16 NUPR1 OAZ1 OCIAD1 OCIAD2 ORM1 OST4 OSTC OTUB1 P4HB PABPC1 PARK7 PAXX PCBD1 PCBP2 PCYOX1 PDAP1 PDCD5 PDIA3 PDIA4 PDLIM1 PDZK1IP1 PEBP1 PEBP4 PEG10 PERP PET100 PFDN2 PFDN4 PFDN5 PFN1 PGC PGK1 PGLS PGRMC1 PHPT1 PIGR PIM3 PIN1 PKM PLA2G1B PLD3 PLEKHA6 PLEKHA7 PLP2 PMM1 PNRC1 POLE4 POLR1D POLR2I POLR2J POLR2K POLR2L POMP PPDPF PPIA PPP1R14B PPP2R1A PPP4C PRDX3 PRDX5 PRDX6 PRKCSH PRR13 PRR15L PSAP PSENEN PSMA3 PSMA4 PSMA7 PSMB1 PSMB2 PSMB3 PSMB5 PSMB6 PSMB8 PSMC5 PSMD8 PSME1 PSME2 PTMA PTMS PTRHD1 PTTG1 PXMP4 RAB11A RAB13 RAB14 RAB25 RAB3D RABAC1 RABGGTB RAC1 RACK1 RAN RANBP1 RASSF7 RBFOX2 RBM3 RBM8A RBX1 REEP5 REX1BD REXO2 RHOB RHOBTB2 RHOC RIDA RNASE1 RNASEH2C RNASEK RNF181 RNF5 RNF7 RNH1 ROMO1 RPL10 RPL10A RPL11 RPL12 RPL13 RPL13A RPL14 RPL15 RPL18 RPL18A RPL19 RPL21 RPL22 RPL22L1 RPL23 RPL23A RPL24 RPL26L1 RPL27 RPL27A RPL28 RPL29 RPL3 RPL30 RPL31 RPL32 RPL34 RPL35 RPL35A RPL36 RPL36A RPL36AL RPL37 RPL37A RPL38 RPL39 RPL4 RPL41 RPL5 RPL6 RPL7 RPL7A RPL8 RPL9 RPLP0 RPLP1 RPLP2 RPN1 RPN2 RPS11 RPS12 RPS13 RPS14 RPS15 RPS15A RPS16 RPS17 RPS18 RPS19 RPS19BP1 RPS2 RPS20 RPS21 RPS23 RPS24 RPS25 RPS26 RPS27 RPS27A RPS27L RPS28 RPS29 RPS3 RPS3A RPS4X RPS4Y1 RPS5 RPS6 RPS7 RPS8 RPS9 RPSA RRAGA RSL1D1 RSL24D1 RTRAF RWDD1 S100A10 S100A11 S100A13 S100A14 S100A16 S100A4 S100A6 S100A9 SAP18 SCD SCGB1A1 SCGB3A1 SCGB3A2 SCP2 SCPEP1 SDC1 SDC4 SDF2L1 SEC11A SEC11C SEC61B SEC61G SEC62 SELENBP1 SELENOK SELENOM SELENOP SELENOS SELENOT SELENOW SEM1 SERBP1 SERF2 SERINC1 SERP1 SERPINA1 SERPING1 SERPINH1 SET SF3B5 SF3B6 SFN SFT2D1 SFTA2 SFTPA1 SFTPA2 SFTPB SFTPC SFTPD SH3BGRL3 SH3YL1 SIVA1 SLC22A31 SLC25A3 SLC25A4 SLC25A5 SLC27A3 SLC34A2 SLC35F1 SLC50A1 SLIRP SLPI SMDT1 SMIM22 SMIM26 SMIM30 SNRPB SNRPB2 SNRPC SNRPD1 SNRPD2 SNRPE SNRPF SNRPG SNU13 SNX3 SOCS3 SOD1 SOD3 SPAG7 SPCS1 SPCS3 SPINT2 SQLE SQOR SREK1IP1 SRI SRP14 SRP9 SSBP1 SSNA1 SSR1 SSR2 SSR3 SSR4 SSU72 ST13 STARD3NL STEAP1B STIP1 STMN1 STMP1 STOML2 STX3 SUB1 SULT1A1 SUMO3 SURF1 SUSD2 SYF2 SYNGR2 SYPL1 TACSTD2 TAGLN2 TALDO1 TBCA TCEAL4 TCEAL8 TCEAL9 TECR TFPI TIMM10 TIMM13 TIMM8B TKT TMA7 TMBIM6 TMCO1 TMED10 TMED2 TMED3 TMED9 TMEM125 TMEM147 TMEM14C TMEM160 TMEM208 TMEM219 TMEM230 TMEM258 TMEM59 TMEM97 TMSB10 TMSB4X TMT1A TNNC1 TOMM20 TOMM22 TOMM7 TPI1 TPPP3 TPT1 TRAPPC2L TRIR TRMT112 TSC22D1 TSPAN4 TSPO TSPYL1 TUBA1A TUBB TUBB4B TUFM TXN TXNDC17 TXNIP UBA52 UBC UBL5 UBXN1 UFC1 UQCC2 UQCC5 UQCR10 UQCRB UQCRC1 UQCRFS1 UQCRH UQCRQ UXT VAMP8 VDAC1 VDAC2 VPS28 VPS29 VSIG2 VWA1 WFDC2 XBP1 XPO5 YBX1 YIF1A YIPF3 YWHAB YWHAE ZBED11 ZCRB1 ZFP36 ZNF706 ZNHIT1
Column: 41467_2022_28062_MOESM7_ESM.xlsx-Figure_2E-Unnamed_5

Genes (325): A2M ACE ACYP1 ADAMTS6 ADAMTS9 ADCY9 AFF3 AFF4 AGAP3 ALDH2 ANGPT2 ANKRD33B ANKS1A APLN APOC1 APOE APOLD1 ARHGAP26 ARID5B ARL17B ARRDC3 ASAP1 ASXL1 ATF6 ATF7-NPFF ATP1A1 ATP2B4 ATXN1 BAG3 BAIAP2 BAIAP2L1 BST2 BTG2 BTNL9 C1QTNF1 CALD1 CAMSAP2 CAPZA2 CAVIN2 CBLB CCDC200 CCN1 CCND1 CCNY CD109 CD14 CD36 CD52 CD74 CD93 CDC42EP4 CDH13 CEBPD CEMIP CHD6 CHN2 CLEC14A CNKSR3 CNN3 CNOT7 CREB5 CRY1 CSRNP1 CTBP2 CTTNBP2NL CX3CL1 CXCL12 CXCL8 CYP1B1 DAB2IP DACH1 DDX3X DENND4A DEPP1 DGKH DLC1 DNAJA1 DNAJB1 DNM3 DPYSL3 DYSF EBF1 EDN1 EFNA5 EGFL7 EGR1 EIF5A ELF1 EMCN EML1 EMP1 EPAS1 EPB41 EPHA4 ERCC1 ESYT2 EVA1C EVI5 FABP4 FBXL7 FCN3 FKBP5 FLI1 FLT1 FNIP2 FOS FOSB FOXN3 FOXO1 FOXP1 FTL GAB2 GADD45B GALNT15 GATA2 GGT5 GIMAP7 GNA13 GPC5 GRB10 GRID1 GRK5 H3-3B HERC3 HES1 HIF3A HMBOX1 HOMER1 HSD17B12 HSPA1A HSPA1B HSPA5 HSPG2 ID1 ID3 IFI44L IFI6 IGFBP5 IL32 IL33R IL6 IRF1 ITGA1 ITPKC JDP2 JMJD1C JUNB JUND KIAA1217 KLF7 KLF9 LCORL LDB2 LDLR LDLRAD4 LHFPL6 LIFR LITAF LMNA LOXL2 LRCH3 LYVE1 MAOA MBOAT2 MCF2L2 MECOM MED13L MEF2A MEF2C MEIS1 MEIS2 MGST2 MGST3 MLIP MMRN1 MT-ND3 MT1A MT1E MT1M MT1X MT2A MX1 NCOA2 NDUFA12 NFATC2 NFIB NHERF2 NHSL1 NNMT NOSTRIN NRXN3 NTN1 NUMB NUP153 OPHN1 PACSIN2 PALD1 PBX1 PDCD4 PDE3A PDK4 PGM5 PHLDA1 PIP5K1B PITPNC1 PLAT PLEKHG1 PLPP1 PLS3 POLR2J3 PON2 POSTN PPM1D PPP1R15A PRDM1 PREX2 PRICKLE1 PRKCH PRKG1 PRKX PTPN1 PTPRG PTPRM RAPGEF2 RAPGEF5 RASA4 RASAL2 RDX RELB RFX2 RFX3 RGS5 RHOB RIN2 RNF115 RNF122 RPS23 RPS26 RRP12 RUNX1T1 S100A6 S100A8 SAMHD1 SBNO2 SDCCAG8 SEC14L1 SEMA4A SEMA6A SERPINB9 SERPING1 SFTPC SH3D19 SH3RF1 SH3RF3 SLC25A25 SLC6A4 SLCO3A1 SLFN5 SLPI SNED1 SNTG2 SOCS2 SOCS3 SPARCL1 SPSB1 SRPX SRSF3 SSH1 SSH2 ST3GAL1 STARD13 STC1 STK24 STK32B SULF1 SULT1E1 SYNE1 TACC1 TACR1 TAOK3 TBC1D2B TBC1D5 TBX3 TC2N TCIM TFPI TGFBR3 TGM2 TIMP1 TIPARP TJP1 TMEM164 TMEM64 TMTC1 TNFAIP3 TNFRSF10D TOX4 TPM3 TRIM5 TSC22D1 TSC22D3 TSHZ2 TUSC3 TXNIP TXNRD1 UBASH3B UBC UBE2H UIMC1 ULK4 USP25 UTP4 VIM WARS1 WASHC2A WASHC2C WDR26 WDR74 WNT2B YBX3 ZC3HAV1 ZFAND5 ZFP36 ZFPM2 ZNF331
Column: 41467_2022_28062_MOESM7_ESM.xlsx-Figure_4B-Figure_4B

Paper: PMC8789871
